Paper: PMC5717815
Gene lists read by software from the paper's tables and supplementary files (Rummagene). Names were converted to human gene symbols, whatever the organism studied; row order is not kept.

Column: 13046_2017_Article_651.nxml--Gene_Symbol
Caption: The training set consisted of 106 ccRCC, 66 pRCC, 4**2**  Descripotion of 44 genes annotationABCA8AKR1C2ALDOBANGPTL4AQP6ASS1ATP6V0A4C7CALB1CLDN8CRYABDEFB1DHRS2FLRT3FOSBGSTA1HILPDAIGFBP1IGFBP6KRT7LCN2MALMAOBMMP7MT1GNDUFA4L2NNMTPAHPCP4PLIN2RHCGRNF128S100A2SERPINA5SFTPBSLC12A1SLC18A2STAP1TACSTD2TFPI2TMEM255AUMODVCANZNF395
Genes (44): ABCA8 AKR1C2 ALDOB ANGPTL4 AQP6 ASS1 ATP6V0A4 C7 CALB1 CLDN8 COXFA4L2 CRYAB DEFB1 DHRS2 FLRT3 FOSB GSTA1 HILPDA IGFBP1 IGFBP6 KRT7 LCN2 MAL MAOB MMP7 MT1G NNMT PAH PCP4 PLIN2 RHCG RNF128 S100A2 SERPINA5 SFTPB SLC12A1 SLC18A2 STAP1 TACSTD2 TFPI2 TMEM255A UMOD VCAN ZNF395
